Paper: PMC11530671 (part 2 of 3)
Gene lists read by software from the paper's tables and supplementary files (Rummagene). Names were converted to human gene symbols, whatever the organism studied; row order is not kept.

Column: 41467_2024_53666_MOESM4_ESM.xlsx-Figure_2g-Unnamed_86
Genes (32): BLK, BTF3, CALM1, CCDC50, CD82, CLEC2B, CYBA, EVI2B, HLA-DOB, HMGB1, HMGN2, LDHB, MARCKS, NICOL1, NOP53, NPM1, PPP1R14A, RHOH, RIPOR2, RPL32, RPS12, SELENOH, SOD1, SSPN, STK17A, STX7, SUMO1, TAGLN2, TMEM123, TUBB, UBC, UBE2J1

Column: 41467_2024_53666_MOESM4_ESM.xlsx-Figure_2g-Unnamed_87
Genes (32): AHNAK, ATP5F1A, BLK, CALHM6, CD99, CHCHD10, CLEC2B, CLIC1, CYBA, DDAH2, DYNLL1, EEF1B2, LIMD2, LY6E, MARCKS, MT-ATP6, MYL12A, NIBAN3, NOP53, PTRHD1, RIPOR2, RPL32, RPS20, SLC25A5, SSPN, TAGLN2, TCEA1, TMEM123, TPM3, TXNIP, UBC, VOPP1

Column: 41467_2024_53666_MOESM4_ESM.xlsx-Figure_2g-Unnamed_88
Genes (32): ARPC1B, ATP2B1, BLK, CAPG, CD99, CHCHD10, CIB1, CLEC2B, CLIC1, EVI2B, HIGD2A, HLA-DOB, HMGB1, HMGN2, LDHB, LSP1, MDM4, NIBAN3, NOP53, NPM1, PFN1, PNRC1, RHOH, RNASET2, RPL13A, RPL41, RPS2, SELENOH, SPIB, TAGLN2, TCEA1, TUBB

Column: 41467_2024_53666_MOESM4_ESM.xlsx-Figure_2g-Unnamed_89
Genes (27): ARPC1B, ARPC2, ATP5F1A, BLK, BTF3, CLEC2B, CUTA, CYCS, EVI2B, HLA-DOB, IER2, LYPLAL1, MT-ATP6, NIBAN3, NOP53, PSMB8, PTRHD1, RPL3, RPL32, RPL41, SSPN, SUB1, TCEA1, TCF4, TKT, TMEM123, TOMM7

Column: 41467_2024_53666_MOESM4_ESM.xlsx-Figure_2g-Unnamed_90
Genes (30): ANKRD12, ATP5F1B, BLK, BTF3, CALHM6, CIB1, DDAH2, DYNLL1, EVI2B, EZR, HLA-E, HMGB1, LY6E, MARCKS, MT-ATP6, MYL12A, NIBAN3, NICOL1, PCSK7, PTMA, RPL10A, RPL3, RPL32, RPS20, RPSA, SSPN, STK17A, SUB1, TMEM123, VOPP1

Column: 41467_2024_53666_MOESM4_ESM.xlsx-Figure_2g-Unnamed_91
Genes (36): ARID5B, BCL7A, CALM1, CAPG, CHCHD10, CIB1, CPNE5, CYBA, DAAM1, EIF3K, HLA-DOB, HMGB1, HMGN2, IER2, LIMD2, LY6E, LYPLAL1, MARCKS, MYL12A, NDUFB5, NIBAN3, NICOL1, NOP53, PFN1, PSMB9, RHOH, RPL3, RPS12, SELENOH, SLC25A5, SPIB, SSPN, STX7, TUBB, UBE2I, VAMP2

Column: 41467_2024_53666_MOESM4_ESM.xlsx-Figure_2g-Unnamed_92
Genes (30): ARF6, ATP5F1A, BANK1, CHCHD10, CIB1, CLEC2B, CYBA, EVI2B, HBB, HMGB1, IER2, LY6E, MARCKS, MDM4, MYL12A, PDLIM1, PNRC1, PRKCB, PSMB9, PTMA, PTRHD1, RPL13A, RPL41, RPS3, RPS7, SELENOH, STX7, TAGLN2, TCEA1, UBC

Column: 41467_2024_53666_MOESM4_ESM.xlsx-Figure_2g-Unnamed_93
Genes (32): ADAM28, AIM2, ARID5B, BANK1, BCL7A, CD99, CHCHD10, CUTA, ELOF1, HBB, LIMD2, MARCKS, MDM4, NIBAN3, NICOL1, NPM1, PFN1, PPIA, PTMA, RIPOR2, RPL10A, RPL11, RPL23A, RPL41, RPLP2, SLC25A3, SPIB, STK17A, SUB1, SUMO1, TMEM123, TUBB

Column: 41467_2024_53666_MOESM4_ESM.xlsx-Figure_2g-Unnamed_94
Genes (30): ADAM28, AIM2, ARPC2, ATP5F1A, BANK1, BCL7A, BLK, CUTA, DDAH2, DYNLL1, EEF1B2, EIF3K, HLA-DOB, IER2, LARGE1, LIMD2, NICOL1, NOP53, ODC1, PLEKHA2, PTGES3, PYCARD, RNASET2, RPL10A, RPS20, STK17A, SUB1, SUMO1, UCP2, YWHAZ

Column: 41467_2024_53666_MOESM4_ESM.xlsx-Figure_2g-Unnamed_95
Genes (32): ATP5F1A, BCL7A, CCDC50, CIB1, CPNE5, EAF2, EEF1B2, EVI2B, HLA-DOB, IER2, LARGE1, LDHB, LY6E, MDM4, MT-ATP6, PRKCB, PTMA, PTPN1, PTRHD1, PYCARD, RPL13A, RPL3, RPL32, RPS12, RPS2, RPS3, RPS7, SELENOH, SLC38A1, SUB1, TKT, YWHAZ

Column: 41467_2024_53666_MOESM4_ESM.xlsx-Figure_2g-Unnamed_96
Genes (32): ATP2B1, BANK1, BCL7A, CIB1, CUTA, CYBA, DDAH2, DDX5, EIF3K, ELOF1, IER2, LARGE1, MDM4, NICOL1, PFN1, PRKCB, PSMB9, PYCARD, RALGPS2, RIPOR2, RPL41, RPLP2, RPS3, RPS7, SELENOH, SLC25A5, SOD1, SPIB, STK17A, STX7, SUMO1, TMEM123

Column: 41467_2024_53666_MOESM4_ESM.xlsx-Figure_2g-Unnamed_97
Genes (29): ANP32B, CALM1, CALM2, CIB1, CPNE5, DAAM1, DDX5, EEF1B2, GUK1, HBB, HLA-DOB, HLA-E, LY6E, MARCKS, NICOL1, NPM1, RASGRP2, REL, RNASET2, RPL3, RPL35A, RPL41, RPLP0, STK17A, SUMO1, TCF4, TMEM123, TPM3, UQCRH

Column: 41467_2024_53666_MOESM4_ESM.xlsx-Figure_2g-Unnamed_98
Genes (28): ATP5F1A, ATP5F1E, BLK, CIB1, CPNE5, DDAH2, DDX5, HLA-E, IER2, LARGE1, LIMD2, NAP1L1, NICOL1, ODC1, PLEKHA2, PSMB9, REL, RPL10A, RPL13A, RPS7, STK17A, TMEM123, TPM3, TUBB, UBE2I, UCP2, UQCRB, UQCRH

Column: 41467_2024_53666_MOESM4_ESM.xlsx-Figure_2g-Unnamed_99
Genes (31): ADAM28, ARID5B, ARPC1B, CALM1, CAPN2, CIB1, CLIC1, CPNE5, EEF1B2, EVI2B, EZR, GNG7, LARGE1, LDHB, LITAF, MDM4, MT-ATP6, NDUFS5, PABPC1, PLEKHA2, PTPN1, RNASET2, RPL10A, RPL32, RPLP2, RPS12, RPS20, RPS7, SLC38A1, SPIB, ZFP36L1

Column: 41467_2024_53666_MOESM4_ESM.xlsx-Figure_2g-Unnamed_100
Genes (29): ARPC1B, ATP5F1E, BTF3, CALM2, CPNE5, DDAH2, DDX5, EAF2, HBB, LARGE1, MDM4, NDUFB5, NFATC3, NICOL1, NPM1, PFN1, PSMB9, RNASET2, RPS12, RPS3, RPS7, SLC25A3, SLC38A1, SPIB, SUMO1, TMEM154, TUBB, UQCRH, VAMP2

Column: 41467_2024_53666_MOESM4_ESM.xlsx-Figure_2g-Unnamed_101
Genes (31): AHNAK, ARPC1B, B4GALT1, CD200, CHCHD10, CUTA, CXXC5, DAAM1, DYNLL1, EAF2, EEF1B2, EIF5A, GSTK1, HBB, MDM4, MYL12A, NAP1L1, NDUFB5, NICOL1, PLEKHA2, PLEKHF2, PSMB9, PTRHD1, RNASET2, RPS12, SELENOH, SKAP1, SLC25A5, STK17A, UQCRB, YWHAZ

Column: 41467_2024_53666_MOESM4_ESM.xlsx-Figure_2g-Unnamed_102
Genes (26): ADAM28, ARPC1B, ATF4, ATP5F1A, BCL7A, BTF3, CAPN2, CHCHD10, DDX5, EAF2, EEF1B2, EZR, HLA-DQA1, HLA-E, HLA-F, IER2, JAK1, NOP53, PKM, PTPN1, PTRHD1, PYCARD, RPL22, SLC25A5, SPIB, TPM3

Column: 41467_2024_53666_MOESM4_ESM.xlsx-Figure_2g-Unnamed_103
Genes (24): ANP32B, ARPC2, ATP2B1, BLK, CALM1, DDAH2, DYNLL1, EAF2, NFATC3, NPM1, RNASET2, RPL32, RPL36, RPL41, RPS3, SELENOH, SLC25A3, SLC38A1, SP140, SSPN, UQCRB, UQCRH, YWHAZ, ZBTB16

Column: 41467_2024_53666_MOESM4_ESM.xlsx-Figure_2g-Unnamed_104
Genes (29): ANKRD12, ATP5F1A, BACH2, CD200, CUTA, DAAM1, EAF2, EEF1B2, HBB, HLA-E, HLA-F, IER2, MARCKS, MYL12A, NICOL1, PKM, PPP1R14A, RIPOR2, RNASET2, RPS20, RPS21, RPS7, SLC25A5, SUB1, TLE5, TUBB, UQCRH, YWHAZ, ZBTB16

Column: 41467_2024_53666_MOESM4_ESM.xlsx-Figure_2g-Unnamed_105
Genes (30): ADAM28, ARID5B, ATP5F1A, BACH2, BANK1, C16orf54, CD200, CSDE1, DAAM1, EIF5A, MRPS6, MT-ATP6, MYL12A, MZT2A, NDUFB5, NDUFS5, NFATC3, NICOL1, PABPC1, RGS19, RPL13A, RPL35A, RPS12, RPS7, SEC61B, SLC25A5, SLC38A1, SUMO1, TPM3, UBE2I

Column: 41467_2024_53666_MOESM4_ESM.xlsx-Figure_2g-Unnamed_106
Genes (26): ANP32B, ATP5MC2, BCL7A, C16orf54, CD200, CUTA, DDX5, EIF3K, GSTK1, KLF6, NICOL1, PKM, PLEKHA2, RPL13A, RPL3, RPS3, SELENOH, SLC25A3, SLC25A5, SMCHD1, SPIB, TAGLN2, TPM3, TUBB, YWHAZ, ZBTB16

Column: 41467_2024_53666_MOESM4_ESM.xlsx-Figure_2g-Unnamed_107
Genes (26): ARID5B, ATP5F1A, ATP5MC2, BANK1, BLK, CAPG, CD200, CPNE5, CUTA, CYCS, DDAH2, EEF1B2, EVI2B, EZR, NFATC3, NT5C, PLEKHA2, PTRHD1, PYCARD, RPL32, RPS12, RPSA, SINHCAF, SKAP1, UQCRB, UQCRH

Column: 41467_2024_53666_MOESM4_ESM.xlsx-Figure_2g-Unnamed_108
Genes (30): ADAM28, BACH2, BTF3, CD200, CPNE5, DAAM1, ELOF1, MARCKS, MYL12A, NFATC3, ODC1, PDLIM1, PKM, PLEKHA2, POU2AF1, PSMB9, PTPN1, PTRHD1, RPL18, RPL23A, RPL3, RPL35A, RPL36, RPLP2, RPS12, RPS7, SLC25A5, SPIB, TPM3, VOPP1

Column: 41467_2024_53666_MOESM4_ESM.xlsx-Figure_2g-Unnamed_109
Genes (26): ATP5F1A, BACH2, C16orf54, CD99, CHCHD10, DAAM1, EVI2B, HLA-DQA1, MARCKS, MYL12A, NAP1L1, PTPN1, PYCARD, RNASET2, RPL22, RPL32, RPLP2, RPS21, SLC25A3, SOD1, SPIB, TOR3A, UBE2I, UQCRH, ZBTB16, ZFP36

Column: 41467_2024_53666_MOESM4_ESM.xlsx-Figure_2g-Unnamed_110
Genes (29): CHCHD10, CIB1, CYCS, EEF1B2, EIF3K, ELOF1, EVI2B, HLA-E, HLA-F, IER2, LTA4H, LY6E, LYPLAL1, MT-ATP6, NDUFS5, PFN1, PYCARD, RHBDF2, RPL10A, RPL22, RPL32, RPL41, SLC25A3, SNX29, SPIB, TMEM154, TPM3, YWHAZ, ZBTB16

Column: 41467_2024_53666_MOESM4_ESM.xlsx-Figure_2g-Unnamed_111
Genes (27): ADAM28, C16orf54, DDAH2, EIF3K, ELOF1, EZR, IER2, LIMD2, LYPLAL1, MARCKS, NDUFS5, NICOL1, NPM1, PTPN1, PTRHD1, PYCARD, RPL13A, RPL32, RPL36, RPS12, RPS3, SLC25A3, SNX29, SPIB, TKT, TUBB, UBE2I

Column: 41467_2024_53666_MOESM4_ESM.xlsx-Figure_2g-Unnamed_112
Genes (27): ARID5B, BANK1, C16orf54, CCDC85B, CIB1, CSDE1, DAAM1, EAF2, EVI2B, HLA-E, IER2, LYPLAL1, NICOL1, PLEKHA2, PPP1R14A, PYCARD, RPL13A, RPL41, RPLP2, RPS12, SINHCAF, SKAP1, SLC25A3, SNX29, SP140, TPM3, UBE2I

Column: 41467_2024_53666_MOESM4_ESM.xlsx-Figure_2g-Unnamed_113
Genes (25): ARPC1B, C16orf54, CALM1, CUTA, EZR, GSTK1, GUK1, IER2, ISCU, LTA4H, LYPLAL1, MRPS6, MYL12A, NICOL1, PTRHD1, PYCARD, RPL18, RPLP0, RPS20, RPS7, SLC25A3, SLC38A1, SUB1, TPM3, YWHAZ

Column: 41467_2024_53666_MOESM4_ESM.xlsx-Figure_2g-Unnamed_114
Genes (25): BACH2, BLK, CALM1, CHCHD10, CYCS, DAAM1, EAF2, EIF5A, LTA4H, LYPLAL1, MARCKS, MRPS6, NDUFS5, ODC1, PSMB8, PTPN1, PYCARD, RPL13A, RPL18, RPL36, SPIB, TOMM7, TPM3, UCP2, UQCRH

Column: 41467_2024_53666_MOESM4_ESM.xlsx-Figure_2g-Unnamed_115
Genes (21): CD44, CPNE5, DAAM1, EEF1B2, ELOF1, LYPLAL1, MRPS6, NICOL1, PFN1, PKM, PYCARD, RNASET2, RPL41, RPS3, SLC25A3, SLC25A5, SLC38A1, TAGLN2, TPM3, TUBB, YWHAZ

Column: 41467_2024_53666_MOESM4_ESM.xlsx-Figure_2g-Unnamed_116
Genes (20): ANP32B, BLK, CALM1, CALM2, EZR, IER2, MOB1A, MRPS6, MYL12A, NICOL1, ODC1, RGS19, RPL35A, RPL36, RPLP2, SOD1, TKT, TPM3, TUBB, UQCRB

Column: 41467_2024_53666_MOESM4_ESM.xlsx-Figure_2g-Unnamed_117
Genes (21): CALM1, CPNE5, GSTK1, HLA-E, LITAF, MRPS6, MYL12A, NDUFB2, NDUFB5, NPM1, ODC1, PTRHD1, RPL18, RPS3, S100A11, SLC25A3, SPIB, TBC1D10C, TUBB, TXN, YWHAZ

Column: 41467_2024_53666_MOESM4_ESM.xlsx-Figure_2g-Unnamed_118
Genes (21): C16orf54, CALM1, DAAM1, EIF3K, ELOF1, EZR, GSTK1, HLA-E, IER2, LTA4H, LYPLAL1, MYL12A, NAP1L1, PLEK, PTPN1, RPS7, RPS8, SLC25A3, UBE2I, UQCRB, UQCRH

Column: 41467_2024_53666_MOESM4_ESM.xlsx-Figure_2g-Unnamed_119
Genes (21): ATP5F1A, ATP5MC2, BANK1, CAPN2, CPNE5, CYCS, ELOF1, HLA-F, NAP1L1, NDUFS5, PTPN1, RNASET2, RPL13A, RPL41, RPS3, RPS7, SLC25A3, SLC25A5, SPIB, TOR3A, UQCRH

Column: 41467_2024_53666_MOESM4_ESM.xlsx-Figure_2g-Unnamed_120
Genes (23): C16orf54, CALM1, CPNE5, CUTA, CYCS, EIF5A, ELOF1, GTF3A, MRPS6, MYL12A, NPM1, ODC1, PKM, PPIA, PTPN1, PYCARD, RNASET2, RPL13A, RPL36, SPIB, UBE2I, ZFP36, ZNF706

Column: 41467_2024_53666_MOESM4_ESM.xlsx-Figure_2g-Unnamed_121
Genes (19): CYCS, EEF1B2, ELOF1, EZR, HLA-E, HLA-F, IER2, LYPLAL1, PFN1, PTPN1, PYCARD, RNASET2, RPLP2, RPS8, SUB1, TKT, TPM3, UQCRH, YWHAZ

Column: 41467_2024_53666_MOESM4_ESM.xlsx-Figure_2g-Unnamed_122
Genes (23): CALM1, CAPG, CMTM6, CSDE1, EZR, IER2, LITAF, MARCKS, MRPS6, NAP1L1, NDUFA11, PFN1, PKM, PTMA, PTPN1, RIPOR2, RPLP2, RPS12, RPS7, RWDD1, TPM3, TUBB, TXN

Column: 41467_2024_53666_MOESM4_ESM.xlsx-Figure_2g-Unnamed_123
Genes (22): AP2S1, ATP6V0E1, C16orf54, CALM1, CPNE5, CYCS, DAAM1, DDAH2, EIF3K, ELOF1, EVI2B, HLA-E, NDUFB1, PLAC8, PTRHD1, PYCARD, RPLP2, RPS7, SCIMP, SPIB, UQCRB, YWHAZ

Column: 41467_2024_53666_MOESM4_ESM.xlsx-Figure_2g-Unnamed_124
Genes (22): BANK1, BBLN, C16orf54, CALM1, CUTA, CXXC5, CYCS, DAAM1, EEF1B2, HLA-F, ISCU, LYPLAL1, PDLIM1, PTMA, RPL13A, SLC25A3, SLC25A5, SUMO1, TUBB, UBE2I, UQCRB, YWHAZ

Column: 41467_2024_53666_MOESM4_ESM.xlsx-Figure_2g-Unnamed_125
Genes (20): ANKRD13A, B4GALT1, BANK1, C16orf54, CALM1, CYCS, GUK1, LITAF, LYPLAL1, NDUFB5, NDUFS5, PCSK7, PTPN1, PTRHD1, PYCARD, RPL36, RPS20, SCIMP, TPM3, TXN

Column: 41467_2024_53666_MOESM4_ESM.xlsx-Figure_2g-Unnamed_126
Genes (20): ARID5B, BANK1, CYCS, ELOF1, GSTK1, MZT2A, NDUFA11, NDUFS5, PKM, PTMA, PTRHD1, RPL36, RPS3, S100A11, SLC25A3, SLC25A5, TLE5, TXN, UBE2N, YWHAZ

Column: 41467_2024_53666_MOESM4_ESM.xlsx-Figure_2g-Unnamed_127
Genes (23): ATP5F1B, B4GALT1, CSDE1, CYCS, DAAM1, EEF1B2, ELOF1, EVI2B, EZR, GSTK1, LDHB, LYPLAL1, NAP1L1, NDUFS5, PABPC1, PTMA, RHBDF2, RPS21, SCIMP, TAGLN2, TPM3, UQCRB, YWHAZ

Column: 41467_2024_53666_MOESM4_ESM.xlsx-Figure_2g-Unnamed_128
Genes (21): ARID5B, ATP5F1E, BANK1, C16orf54, CALM1, EIF3K, GSTK1, HLA-E, MRPS6, MYL12A, NDUFB5, NDUFS5, PABPC1, PDLIM1, PFN1, PTMA, RPS3, SLC25A3, SPCS1, TLE5, TUBB

Column: 41467_2024_53666_MOESM4_ESM.xlsx-Figure_2g-Unnamed_129
Genes (23): ANKRD13A, ARID5B, BANK1, C16orf54, CALM1, CPNE5, CUTA, DAAM1, EIF3K, ELOF1, GUK1, LY6E, MOB1A, MYL12A, NDUFS5, PDLIM1, PTMA, RPL41, RWDD1, SUMO1, TPM3, UBE2I, YWHAZ

Column: 41467_2024_53666_MOESM4_ESM.xlsx-Figure_2g-Unnamed_130
Genes (18): B4GALT1, CAPN2, EIF3K, ELOF1, EZR, HLA-E, MRPS6, NDUFS5, PTRHD1, PYCARD, RPLP2, RPS21, RWDD1, SMCHD1, TKT, TPM3, UBE2I, UQCRH

Column: 41467_2024_53666_MOESM4_ESM.xlsx-Figure_2g-Unnamed_131
Genes (21): ATP5MK, CPNE5, CSDE1, EIF5A, HLA-E, KLF6, LYPLAL1, NDUFS5, ODC1, PTPN1, RPL36, RPS12, RPS2, RPS3, S100A11, SMCHD1, SSPN, SSR2, TLE5, TUBB, YWHAZ

Column: 41467_2024_53666_MOESM4_ESM.xlsx-Figure_2g-Unnamed_132
Genes (22): ANKRD12, ANP32B, ATF4, ATP5MK, BIN1, CPNE5, EZR, GUK1, IER2, MOB1A, MYL12A, MZT2A, NDUFB5, NPM1, PFN1, PKM, PTMA, PYCARD, RPLP2, RPS21, S100A11, TPI1

Column: 41467_2024_53666_MOESM4_ESM.xlsx-Figure_2g-Unnamed_133
Genes (21): ANKRD12, ARHGAP25, BANK1, C16orf54, CYCS, EEF1B2, EZR, GTF3A, ISCU, LDHB, MARCKS, MRPS6, RILPL2, RPLP2, S100A11, SEC61B, SOD1, TBC1D10C, TKT, TUBB, TXN

Column: 41467_2024_53666_MOESM4_ESM.xlsx-Figure_2g-Unnamed_134
Genes (18): ANKRD13A, BANK1, BTF3, CYCS, EIF3K, EIF5A, HLA-F, NDUFS5, NICOL1, ODC1, PKM, RPS21, RPS3, RPS7, SYTL1, TAGLN2, TXN, UBE2I

Column: 41467_2024_53666_MOESM4_ESM.xlsx-Figure_2g-Unnamed_135
Genes (19): ATP5F1B, C16orf54, CALM2, DAAM1, GNG7, GUK1, HLA-F, LITAF, NAP1L1, PFN1, PKM, PTMA, RPS3, S100A11, SCIMP, TKT, TXN, UQCRB, YWHAH

Column: 41467_2024_53666_MOESM4_ESM.xlsx-Figure_2g-Unnamed_136
Genes (18): ARF6, ARID5B, BANK1, C16orf54, CALM2, EIF3F, ELOF1, GSTK1, GTF3A, LYPLAL1, MZT2A, NAP1L1, NDUFS5, OSTF1, PLEK, PTPN1, RPS7, TKT

Column: 41467_2024_53666_MOESM4_ESM.xlsx-Figure_2g-Unnamed_137
Genes (19): ADD3, ANP32B, BANK1, COX5A, CYCS, DAAM1, HLA-E, HLA-F, MAP4K1, NDUFB1, NDUFB5, ODC1, PDLIM1, PTRHD1, RPS12, RWDD1, S100A11, TXN, UQCRB

Column: 41467_2024_53666_MOESM4_ESM.xlsx-Figure_2g-Unnamed_138
Genes (17): ARID5B, ATP5IF1, BANK1, CAPN2, COX7B, GSTK1, MZT2A, NAP1L1, NDUFA11, NDUFS5, ODC1, PCSK7, PDLIM1, PFN1, RPLP2, TLE5, TPM3

Column: 41467_2024_53666_MOESM4_ESM.xlsx-Figure_2g-Unnamed_139
Genes (20): CALM1, CALM2, CAPN2, CSDE1, CYCS, CYRIB, EIF3F, EIF3K, GSTK1, HLA-F, IER2, ISCU, MRPS6, NDUFS5, PTMA, RNASET2, RPS12, TKT, UBE2I, ZFP36

Column: 41467_2024_53666_MOESM4_ESM.xlsx-Figure_2g-Unnamed_140
Genes (22): ADD3, ARID3A, ARID5B, ATP5MC3, CAPN2, CD44, CPNE5, CSGALNACT1, EIF2S3, EIF3K, GTF3A, MOB1A, NDUFB1, ODC1, PFN1, RPL3, RPL36, RPS3, RPS7, S100A11, SEC61B, TKT

Column: 41467_2024_53666_MOESM4_ESM.xlsx-Figure_2g-Unnamed_141
Genes (20): CAPN2, CD48, COX5A, CPNE5, CUTA, EEF1B2, EIF3F, EIF3K, EIF5A, MOB1A, MYL12A, NDUFS5, PDLIM1, PTMA, SEC61B, SLC25A5, SOD1, TKT, TLE5, TXN

Column: 41467_2024_53666_MOESM4_ESM.xlsx-Figure_2g-Unnamed_142
Genes (20): ANKRD12, ARID3A, ARID5B, ARL6IP5, ATP5F1B, CALM2, CAPN2, CD48, CXXC5, DAAM1, MOB1A, NDUFA11, ODC1, PDLIM1, PKM, PTMA, RPL3, RPS21, SERP1, TBC1D10C

Column: 41467_2024_53666_MOESM4_ESM.xlsx-Figure_2g-Unnamed_143
Genes (19): ANP32B, ATP5MK, CALM1, CSDE1, CXXC5, HLA-F, ISCU, LY6E, MOB1A, NDUFS5, ODC1, PCSK7, PDLIM1, PTRHD1, RPL11, RPL36, RPS2, S100A11, SOD1

Column: 41467_2024_53666_MOESM4_ESM.xlsx-Figure_2g-Unnamed_144
Genes (20): ARID3A, ATP5F1B, CAPN2, COX6B1, CSDE1, EIF3F, EIF5A, FCRL2, JAK1, MRPS6, NAP1L1, PFN1, RPL36, RPS21, S100A11, SSR2, TMEM154, TUBB, UBE2I, UQCRB

Column: 41467_2024_53666_MOESM4_ESM.xlsx-Figure_2g-Unnamed_145
Genes (19): ANP32B, CAPZB, CPNE5, ELOF1, GABARAPL2, GNG7, GSTK1, GTF3A, HLA-E, HLA-F, MRPS6, NAP1L1, NDUFA11, ODC1, RAC2, RPL36, S100A11, YWHAH, ZFP36

Column: 41467_2024_53666_MOESM4_ESM.xlsx-Figure_2g-Unnamed_146
Genes (16): ARID5B, C16orf54, CD44, EIF2S3, EIF5A, GTF3A, MAP4K1, MYL12A, NAP1L1, PABPC1, PDLIM1, PKM, RNASET2, RPS2, TKT, UQCRB

Column: 41467_2024_53666_MOESM4_ESM.xlsx-Figure_2g-Unnamed_147
Genes (20): ARHGAP25, ARID5B, ATP5F1B, CALM1, CAPN2, CMTM6, CPNE5, CSGALNACT1, GSTK1, HLA-F, HMGN3, MOB1A, MYL12A, NAP1L1, PCSK7, PDLIM1, PKM, RPS12, RPS21, ZFP36

Column: 41467_2024_53666_MOESM4_ESM.xlsx-Figure_2g-Unnamed_148
Genes (21): ADD3, ANKRD12, ARID5B, ATP5F1B, CAPN2, CD44, CXXC5, GNG7, HLA-E, ISCU, MAP4K1, MARCKS, MOB1A, NDUFB1, PLAC8, PSMB8, RPL36, RPS2, RPS21, S100A11, SPIB

Column: 41467_2024_53666_MOESM4_ESM.xlsx-Figure_2g-Unnamed_149
Genes (20): ANKRD12, ARID5B, ATP5MC2, ATP5MK, CD44, CDC42SE1, ELOF1, GNG7, GSTK1, MYL12A, NAP1L1, NDUFB5, PKM, RGS19, RPL41, TKT, TLE5, TMEM154, UQCRB, ZNF706

Column: 41467_2024_53666_MOESM4_ESM.xlsx-Figure_2g-Unnamed_150
Genes (19): ANP32B, ARHGAP25, ARID3A, ATF4, C16orf54, CSDE1, EIF3K, EZR, GSTK1, HLA-F, ISCU, MZT2A, NDUFB5, NPM1, PTMA, RPS21, SCIMP, SP140, TXN

Column: 41467_2024_53666_MOESM4_ESM.xlsx-Figure_2g-Unnamed_151
Genes (20): ATP5F1B, ATP5MC2, COX5A, CSDE1, EIF5A, GNG7, HLA-F, MOB1A, NDUFA11, NDUFB5, NPM1, PDLIM1, RPL36, RPS2, RPS7, S100A11, SEC61B, SYTL1, UQCRH, ZNF706

Column: 41467_2024_53666_MOESM4_ESM.xlsx-Figure_2g-Unnamed_152
Genes (22): ANKRD12, BIN1, CALM2, COX8A, CSDE1, DEK, EIF3K, GNG7, ISCU, KLF6, LITAF, MAP4K1, MRPS6, MZT2A, PCSK7, SCIMP, SEC61B, SSR2, TBC1D10C, TLE5, TPI1, TPM3

Column: 41467_2024_53666_MOESM4_ESM.xlsx-Figure_2g-Unnamed_153
Genes (19): ANP32B, ARID5B, ATF4, ATP5F1B, CUTA, CXXC5, EIF3F, GNG7, ISCU, PLEK, PPA1, RNASET2, RPL36, RPS16, SP140, TBC1D10C, TKT, TPI1, YWHAZ

Column: 41467_2024_53666_MOESM4_ESM.xlsx-Figure_2g-Unnamed_154
Genes (21): ANKRD12, BIN1, CD44, CFLAR, CSGALNACT1, HLA-E, MAP4K1, MOB1A, MYL12A, NDUFB1, ODC1, PDLIM1, RNASET2, RWDD1, SCIMP, SOD1, TBC1D10C, TKT, TXN, UQCRB, ZFP36

Column: 41467_2024_53666_MOESM4_ESM.xlsx-Figure_2g-Unnamed_155
Genes (19): ARID3A, ATP5F1E, CAPN2, COX5A, EIF3F, EIF5A, HLA-F, MYL12A, NDUFA11, PTMA, RPLP2, SCIMP, SEC61B, SMCHD1, TBC1D10C, TLR10, TUBB, TXN, ZFP36

Column: 41467_2024_53666_MOESM4_ESM.xlsx-Figure_2g-Unnamed_156
Genes (21): ADD3, ARL6IP5, ATF4, ATP5F1B, ATP5MC2, ATP5MC3, CALM2, CD24, CD48, CNPY3, CXXC5, HLA-F, NDUFB1, NDUFB5, ODC1, PCSK7, PKM, RHBDF2, RPS2, SEC61B, SYTL1

Column: 41467_2024_53666_MOESM4_ESM.xlsx-Figure_2g-Unnamed_157
Genes (21): ANKRD12, ANP32B, ARHGAP25, ATF4, BBLN, BTN3A2, C1orf56, COX5A, CXXC5, CYRIB, EEF1B2, EIF3K, MRPS6, MYL12A, RPL11, RPS12, SEC61B, SOD1, TBC1D10C, TLE5, TMEM154

Column: 41467_2024_53666_MOESM4_ESM.xlsx-Figure_2g-Unnamed_158
Genes (20): ANKRD12, ANKRD13A, ATP5MC2, BANK1, CSGALNACT1, EIF3F, GSTK1, HLA-F, ISCU, KLF6, LITAF, MAP4K1, NAP1L1, NDUFA11, PLEK, PTMA, RHOF, SOD1, TLR10, TOMM20

Column: 41467_2024_53666_MOESM4_ESM.xlsx-Figure_2g-Unnamed_159
Genes (18): ANKRD13A, AP2S1, ARID3A, ARID5B, ATF4, ATP5F1B, CAPN2, CD44, CNPY3, COX5A, CSGALNACT1, DEK, JAK1, NDUFB5, ODC1, RILPL2, RPL41, RWDD1

Column: 41467_2024_53666_MOESM4_ESM.xlsx-Figure_2g-Unnamed_160
Genes (18): ARID3A, ATP5MC2, C1QBP, CD44, CD48, COPE, CSGALNACT1, EIF5A, ELOF1, EVI2B, MAP4K1, ODC1, PABPC1, RWDD1, SOD1, TLE5, TPI1, YWHAH

Column: 41467_2024_53666_MOESM4_ESM.xlsx-Figure_2g-Unnamed_161
Genes (18): ANKRD13A, ARID3A, ARID5B, ATP5F1A, ATP5PB, CD44, CYCS, EIF5A, EMB, MAP4K1, PCSK7, PDLIM1, RPL17, RWDD1, SCIMP, SP140, SYTL1, UQCRB

Column: 41467_2024_53666_MOESM4_ESM.xlsx-Figure_2g-Unnamed_162
Genes (18): B4GALT1, CALM2, CCT8, CD24, CSGALNACT1, GSTK1, MOB1A, MZT2A, NDUFB2, PFN1, PLEK, RAN, RPS16, RSL1D1, SCIMP, SEC61B, SP140, SYTL1

Column: 41467_2024_53666_MOESM4_ESM.xlsx-Figure_2g-Unnamed_163
Genes (19): ATP5MK, BTN3A2, CALM2, CSGALNACT1, EIF3F, EIF5A, GTF3A, HLA-F, JAK1, MRPS6, NDUFA11, NDUFB1, PTMA, RALGPS2, SCIMP, SEC61B, SOD1, SYTL1, TLE5

Column: 41467_2024_53666_MOESM4_ESM.xlsx-Figure_2g-Unnamed_164
Genes (18): ADD3, ANKRD12, ANKRD13A, ATP5F1D, BANK1, CAPZB, FAM107B, ISCU, NAP1L1, ODC1, PLEK, PYCARD, RALGPS2, RILPL2, S100A11, SLC25A5, TBC1D10C, ZFP36

Column: 41467_2024_53666_MOESM4_ESM.xlsx-Figure_2g-Unnamed_165
Genes (17): ATP5F1B, ATP5MC2, C1orf56, CAPN2, CSGALNACT1, CXXC5, DEK, EIF3F, ISCU, ITM2C, JPT1, MAP4K1, MARCKS, NDUFA11, PCSK7, PKM, TBC1D10C

Column: 41467_2024_53666_MOESM4_ESM.xlsx-Figure_2g-Unnamed_166
Genes (20): ANKRD12, ANKRD13A, ARID3A, ATP5F1A, ATP5F1E, BIN1, COX5A, CSDE1, DEK, EIF3F, EIF3L, EZR, GTF3A, LITAF, MZT2A, NDUFB1, PCSK7, PKM, RILPL2, SOD1

Column: 41467_2024_53666_MOESM4_ESM.xlsx-Figure_2g-Unnamed_167
Genes (20): ADD3, ANKRD13A, ATP5MC2, B4GALT1, BANK1, COX8A, CSGALNACT1, CUTA, EIF3F, ISCU, MAP4K1, MZT2A, NDUFB1, PSMB8, PYCARD, RPL11, RPS2, RPS21, TBC1D10C, TMEM154

Column: 41467_2024_53666_MOESM4_ESM.xlsx-Figure_2g-Unnamed_168
Genes (18): ARHGAP25, ARL5A, C1QBP, CNPY3, CPNE5, DAAM1, EIF3A, EIF3K, ISCU, MAP4K1, MOB1A, MZT2A, POLR2L, RILPL2, SEC61B, SOD1, SP140, TKT

Column: 41467_2024_53666_MOESM4_ESM.xlsx-Figure_2g-Unnamed_169
Genes (16): ARID3A, ATP5F1E, ATP5MC3, CD24, CMTM6, CSGALNACT1, GTF3A, GUK1, LITAF, NDUFA11, PCSK7, PDLIM1, RPS2, SYTL1, TLE3, TPM3

Column: 41467_2024_53666_MOESM4_ESM.xlsx-Figure_2g-Unnamed_170
Genes (17): ANP32B, AP2S1, ARHGAP25, BANK1, COX7B, DEK, DYNLRB1, EIF5A, HLA-F, ISCU, JTB, LITAF, MAP4K1, MRPS6, PPA1, RHBDF2, UQCRB

Column: 41467_2024_53666_MOESM4_ESM.xlsx-Figure_2g-Unnamed_171
Genes (19): ATF4, B4GALT1, CAPN2, CD24, CFLAR, CSGALNACT1, CXXC5, EIF3F, FAM107B, GUK1, HLA-F, NDUFA11, NDUFB5, PFN1, PPA1, PSMB8, RGS19, SEC61B, SYTL1

Column: 41467_2024_53666_MOESM4_ESM.xlsx-Figure_2g-Unnamed_172
Genes (16): ANKRD12, ANP32B, ARHGAP25, CFLAR, CMTM6, DEK, GTF3A, ISCU, LITAF, PRELID1, PTMA, RNF126, RPS21, RWDD1, YWHAH, ZNF706

Column: 41467_2024_53666_MOESM4_ESM.xlsx-Figure_2g-Unnamed_173
Genes (18): ADD3, ARHGAP25, ARL5A, ATF4, ATP5MC2, CD24, CD48, CMTM6, CNPY3, COX8A, CSDE1, CXXC5, GNG7, KLF6, LITAF, RALGPS2, SCIMP, SYTL1

Column: 41467_2024_53666_MOESM4_ESM.xlsx-Figure_2g-Unnamed_174
Genes (17): ANKRD12, ATP5F1B, ATP5MC2, CCDC85B, CD24, COX6B1, CXXC5, GNG7, GSTK1, ITM2C, NDUFA11, PKM, PLEKHJ1, RPS16, S100A11, TPI1, ZNF706

Column: 41467_2024_53666_MOESM4_ESM.xlsx-Figure_2g-Unnamed_175
Genes (20): ARHGAP25, ATP5F1B, CSDE1, CXXC5, EIF3L, FAM107B, GNG7, HMGN3, HSP90B1, JAK1, LITAF, NT5C, PCSK7, PTPN18, RALGPS2, RILPL2, RNF126, RPL11, TLE5, ZFP36

Column: 41467_2024_53666_MOESM4_ESM.xlsx-Figure_2g-Unnamed_176
Genes (17): ANKRD13A, C1QBP, CSGALNACT1, DEK, GSTK1, MIS18BP1, NDUFA11, NDUFB5, P2RX5, RHBDF2, RILPL2, RNF126, RPL36, SOD1, SYTL1, UBE2I, YWHAH

Column: 41467_2024_53666_MOESM4_ESM.xlsx-Figure_2g-Unnamed_177
Genes (16): ALOX5, ANKRD12, ARID3A, ARL6IP5, BIN1, C16orf54, C1QBP, CXXC5, MICOS13, MZT2A, NAP1L1, NDUFB1, PCSK7, SP140, TKT, TPI1

Column: 41467_2024_53666_MOESM4_ESM.xlsx-Figure_2g-Unnamed_178
Genes (19): ADD3, ANKRD12, ANP32B, CD24, CD48, CFLAR, EIF3F, EMB, FAM107B, FCRL2, NDUFS5, POLR2L, PPA1, PTMA, PTPN6, RPS16, RPS21, TBC1D10C, TLE3

Column: 41467_2024_53666_MOESM4_ESM.xlsx-Figure_2g-Unnamed_179
Genes (18): ADD3, ALOX5, AP2S1, ARHGAP25, C1QBP, COX5A, CSGALNACT1, CXXC5, EIF3L, FAM107B, MRPS6, NDUFB1, PPDPF, SYTL1, TBC1D10C, TLE3, TXN, UBE2N

Column: 41467_2024_53666_MOESM4_ESM.xlsx-Figure_2g-Unnamed_180
Genes (15): ANKRD13A, ATP5MG, C1orf56, CFLAR, CMTM6, FAM107B, HSH2D, IER2, LITAF, PCSK7, RWDD1, SOD1, TLE5, YWHAH, ZFP36

Column: 41467_2024_53666_MOESM4_ESM.xlsx-Figure_2g-Unnamed_181
Genes (17): ATP5F1B, CMTM6, CSDE1, EIF3K, GTF3A, HLA-F, LITAF, MICOS13, NDUFB1, PLEK, RAN, RPS2, SCIMP, SP140, SUMO2, TLE3, TLE5

Column: 41467_2024_53666_MOESM4_ESM.xlsx-Figure_2g-Unnamed_182
Genes (16): ARHGAP25, ATF4, ATP5F1B, ATP5MC2, EIF3A, FAM107B, GUK1, LITAF, MZT2A, NDUFB5, PCSK7, RALGPS2, RPL41, RPS21, YWHAH, ZNF706

Column: 41467_2024_53666_MOESM4_ESM.xlsx-Figure_2g-Unnamed_183
Genes (15): AP2S1, B4GALT1, C1QBP, CD44, COX5A, CSDE1, CXXC5, FAM107B, ISCU, JAK1, R3HDM4, RHBDF2, RILPL2, RPS21, TLE5

Column: 41467_2024_53666_MOESM4_ESM.xlsx-Figure_2g-Unnamed_184
Genes (16): ATF4, ATP5MC2, CFLAR, COX6B1, CRACR2B, CXXC5, GABARAPL2, JAK1, MYO1G, MZT2A, PCSK7, PHB2, PIP4K2A, POLR2L, RILPL2, SCIMP

Column: 41467_2024_53666_MOESM4_ESM.xlsx-Figure_2g-Unnamed_185
Genes (15): ALOX5, ANKRD13A, C1QBP, CFLAR, CYRIB, HMGN3, JAK1, MZT2A, POLR2L, RILPL2, RPS2, SRRM2, UBE2I, ZFP36, ZNF706

Column: 41467_2024_53666_MOESM4_ESM.xlsx-Figure_2g-Unnamed_186
Genes (15): ATF4, CALM2, CD24, DEK, EIF3L, ELOF1, FAM107B, GNG7, GTF3A, JAK1, MIS18BP1, NDUFB5, RGS19, RWDD1, ZNF706

Column: 41467_2024_53666_MOESM4_ESM.xlsx-Figure_2g-Unnamed_187
Genes (14): AP2S1, ARHGAP25, ARID3A, C1QBP, CAPZB, CDC42SE1, MYO1G, P2RX5, POU2AF1, PPIA, R3HDM4, RILPL2, RPS2, UBE2N

Column: 41467_2024_53666_MOESM4_ESM.xlsx-Figure_2g-Unnamed_188
Genes (15): B4GALT1, COPE, CYSLTR1, EMB, EML4, GUK1, LITAF, NDUFB1, PFN1, R3HDM4, RASGRP2, RILPL2, S100A11, TOR3A, YWHAH
